Paper: PMC4182533
Source: Rummagene, which extracts columns of genes from supplementary tables. Genes are given as human symbols even where the study used another organism, and not in the table's order.

Column: pone.0108624.s011.xls-S2_Prioritised_IDs-Symbol
Caption: in the network associated with disease are reported in an Excel workbook in the (**Workbook S1**)  Network associated with Crohn's disease and enrichment tables. Workbook containing the candidate SNPs and Entrez IDs (Sheet 1), the prioritised Entrez IDs (Sheet 2), the network associated with Crohn's disease (Sheet 3), the NCBI proteome network (Sheet 4), the interactions among the proteins associated with the prioritised and differentially expressed genes (Sheet 5) and the enrichment tables in biological processes (Sheet 6), protein classes (Sheet 7), molecular functions (Sheet 8), pathways (Sheet 9), cellular components (Sheet 10).(XLS)  Click here for additional data file
Genes (97): CCL8, PTPN22, ATF4, IL18RAP, SP140, FGF21, NOD2, ORMDL3, SLC22A5, NKX2-3, USP40, SNX20, ICOSLG, ICAM1, JAK2, CARD9, IL19, CCHCR1, SPHK2, TNFSF4, IFNGR2, TNFRSF6B, LST1, ITLN1, FASLG, NOS2, HLA-C, TNFSF8, CD244, PRG2, IL10, GCKR, ICAM3, IL23R, EMSY, SH2B1, FADS1, TNFSF15, TYK2, VDR, MAMSTR, MST1, STAT3, CCL2, RIPK2, NFKBIL1, MICB, IKZF1, TNF, TRIM54, GPX1, IL33R, MUC1, IL2RA, UCN, TAB1, PSMB10, PSORS1C2, IL18R1, CD19, CREM, IL12B, HLA-G, LTA, IL3, HLA-A, PTPRK, IFNG, LAT, MOG, NOTCH2, PTPN2, HLA-B, EHBP1, MAP2K1, IKZF3, SLC22A4, GPX4, CCR6, TNFSF11, ATG16L1, BACH2, IRF1, CCL7, ZNF365, JAZF1, NELL1, HLA-F, TNFSF18, PRDM1, SP110, DHX15, LTB, HLA-DQA2, NBN, CCL11, IL27
